Gene lists read by software from the paper's tables and supplementary files (Rummagene). Names were converted to human gene symbols, whatever the organism studied; row order is not kept.

Genes (64): ABL1, AKT1, ALK, ARAF, ATM, ATR, BARD1, BRAF, BRCA1, BRCA2, BRIP1, CDK12, CHEK1, CHEK2, EGFR, ERBB2, ERCC2, ESR1, EZH2, FANCA, FANCL, FGFR1, FGFR2, FGFR3, FLT3, HRAS, IDH1, IDH2, JAK2, KIT, KMT2A, KRAS, MAP2K1, MAP2K2, MET, MLH1, MRE11, MTOR, NBN, NF1, NPM1, NRAS, NRG1, NTRK1, NTRK2, NTRK3, PALB2, PDGFB, PDGFRA, PDGFRB, PIK3CA, PTCH1, RAD51B, RAD51C, RAD51D, RAD54L, RAF1, RARA, RET, ROS1, SMARCB1, TP53, TSC1, TSC2
Column: jmir_v27i1e64364_app1.docx-3-Gene

Paper: PMC11923455
